Paper: PMC7984720
Gene lists read by software from the paper's tables and supplementary files (Rummagene). Names were converted to human gene symbols, whatever the organism studied; row order is not kept.

Column: v1.xml-Table_1-Gene_names
Genes (9): STAT5A, NEDD9, ERRFI1, AHNAK, DAPP1, EGFR, NF1, CAV1, INPPL1
